Source: Rummagene, which extracts columns of genes from supplementary tables. Genes are given as human symbols even where the study used another organism, and not in the table's order.

Genes (29): ADGRG1, B4GALNT3, C4BPB, CD9, CDKN1B, CLU, FCMR, FURIN, GJB2, GJB6, GZMH, HMOX1, HOPX, LMNA, MPP7, MYH10, NETO2, ODAPH, PIR, PLEC, PRDM8, RCAN2, SLC26A4, SLC6A6, SMCO4, TCEA3, ZBTB16, ZBTB32, ZNF506
Column: Table_6.xlsx-CD4_41BB_basal_DEG_AMLvsSenior-GeneID
Caption: FDR<0.05 and a |log2FC|>1 (31 for CD4+ and 12 for CD8+ CAR-T cells) ( **Table S6**)  List of differentially expressed genes in RNA-seq analysis  Click here for additional data file

Genes (768): AAK1, AAR2, AARS2, ABCC1, ABCD1, ABHD11, ABI3, ABLIM1, ACAD9, ACOT13, ACSL1, ACSL6, ADA, ADA2, ADAMTS7, ADCY1, ADGRE5, AFTPH, AGAP2, AGFG1, AGO2, AGPAT1, AGPAT4, AGTRAP, AHNAK, AHR, AKAP5, ALAD, ALDH6A1, ALG12, ALG6, ALG8, ANKRD28, ANKRD39, ANXA1, ANXA2, ANXA6, AOAH, APBB1, APEH, ARHGAP25, ARHGAP31, ARHGEF39, ARHGEF7, ARHGEF9, ARL8B, ARMH1, ARRB1, ARRDC2, ASF1B, ASS1, ATAD2, ATG16L2, ATP2A3, ATP2B1, ATP6V0E2, ATPSCKMT, ATXN1, ATXN3, AZIN2, B4GALNT3, B4GALT5, B9D2, BCAT2, BCL2L11, BCOR, BICDL1, BLOC1S6, BMERB1, BMF, BMP2K, BRCA1, BRD1, BRI3, BRI3BP, BST2, BTG2, BUD31, BZW1, C1R, C1RL, C21orf58, C2orf76, C9orf40, CA5B, CABLES2, CACUL1, CAMK4, CAMLG, CARD19, CARHSP1, CARMIL3, CARS1, CASP1, CASP8, CASS4, CASTOR2, CASZ1, CAV1, CBX6, CCDC136, CCDC14, CCDC18, CCDC34, CCDC85B, CCK, CCNA2, CCND3, CCNE1, CCNE2, CCSER2, CD101, CD109, CD200R1, CD244, CD28, CD33, CD40, CD44, CD59, CD80, CD82, CDC37, CDC6, CDCA3, CDK2AP2, CEND1, CENPM, CENPX, CEP250, CEP72, CES2, CFLAR, CGGBP1, CHAF1A, CHAF1B, CHCHD10, CHEK2, CHID1, CHKA, CHRAC1, CHST12, CIITA, CIP2A, CIRSR, CISD3, CIT, CLDND1, CLEC2B, CLSTN3, CMC1, CNBD2, CNIH2, CNN2, CNP, COA5, COG3, COL5A2, COQ2, CORO1A, COX19, CPPED1, CREBRF, CRIP2, CRY1, CSK, CSPP1, CSRNP1, CTLA4, CTNNBIP1, CTSK, CUL4A, CYB561D2, CYB5R5, CYTH1, CYTIP, CZIB, DCPS, DCXR, DDI2, DENND1C, DENND2D, DENND4A, DGKH, DGLUCY, DHRS4, DHX58, DIP2B, DIS3, DIXDC1, DLG3, DLGAP4, DNAH1, DNAL1, DNMT1, DPF3, DPH5, DUSP10, DUSP14, DUSP7, EAPP, EBF4, ECHDC2, ECPAS, EEIG1, EEIG2, EFHC1, EFNA4, ELK3, ELOVL6, EMILIN2, EMP1, EMP3, ENDOV, ENG, EPC1, EPN2, EPS8L1, ERCC2, ERCC6, ETS2, EZR, FAAP100, FAH, FAHD2B, FAM107B, FAM111A, FAM111B, FANCG, FANCL, FAR2, FBXL3, FBXO44, FDXR, FGR, FKBP11, FLVCR2, FOCAD, FOXK1, FOXP1, FXN, FYRD1, GADD45B, GADD45G, GALK1, GALNT2, GAMT, GATD3, GBP2, GCA, GCAT, GFI1, GINS1, GINS2, GINS4, GKAP1, GLA, GLS, GMDS, GMIP, GMPPB, GNGT2, GPR55, GRK6, GSDMD, GSTM4, GTF2I, HAUS5, HBA1, HBA2, HBB, HBS1L, HCLS1, HEMK1, HEXD, HGSNAT, HIPK2, HIVEP2, HLTF, HMCES, HMOX1, HOPX, HOXB6, HPDL, HPF1, HSD17B4, HTATSF1, ICOS, ID3, IDH2, IDS, IFFO2, IFI27L2, IFNAR1, IFNGR2, IFT20, IGFLR1, IL23A, IL32, IMPA2, ING3, INPP4B, IRAG2, IRF2BP2, IRF4, ISCA1, ISL2, ITGA1, ITGAE, ITGB2, ITPRIPL1, ITPRIPL2, IVNS1ABP, JAG2, JOSD1, KCNN1, KCNN4, KDM6B, KIAA0040, KIAA0232, KIF9, KIFC1, KIRREL2, KLF10, KLF13, KLF3, KLF6, KLF7, KLHDC7B, KLHL18, KLHL24, KPNA1, KSR1, LAIR1, LAPTM5, LAYN, LDAH, LDLRAD4, LIF, LIPE, LLGL2, LMBR1L, LMNA, LOXL1, LRR1, LRRC20, LRRC34, LRRC37B, LRRC45, LRRFIP1, LRRFIP2, LTA, LTB, LTB4R, LTO1, LZTS1, LZTS3, MACROH2A2, MAF, MAFG, MAMDC4, MAN2B2, MANEA, MAP1LC3B2, MAP2K6, MAPK8, MAPKAPK3, MAPRE2, MATCAP1, MCAT, MCM2, MCM4, MED13L, MED25, MELTF, MEX3C, MKRN2, MMAB, MOB2, MOK, MPZL3, MREG, MRPL15, MRPL17, MRPL47, MRPL57, MRPS6, MSRB2, MT1E, MT1F, MT1G, MT1H, MTHFD1, MTMR3, MTSS1, MTURN, MUC12, MUS81, MXD1, MXD3, MXD4, MYADM, MYB, MYC, MYO1D, MZB1, N4BP1, N4BP2L1, N4BP3, NAGA, NCAM1, NCAPG, NCBP3, NCKAP1L, NDEL1, NDFIP1, NDRG1, NDUFAF3, NDUFV2, NEDD4L, NEK1, NEU1, NFAT5, NIBAN1, NINJ1, NINJ2, NLRP2, NMRAL1, NMUR1, NOD2, NPEPPS, NPRL2, NR3C1, NR4A3, NRM, NUDT16, NUF2, NUP210, OAS1, OAS3, OSER1, OSM, OSTF1, P2RY8, PAFAH2, PARP10, PARP2, PATL2, PBDC1, PBK, PBXIP1, PCIF1, PCYOX1L, PDCD4, PDE4D, PDE6G, PDGFA, PDGFRB, PDIA4, PDIA6, PDLIM1, PDLIM2, PDRG1, PECR, PELO, PFKFB3, PGM2L1, PHGDH, PHLDA2, PIDD1, PIF1, PIK3IP1, PIK3R5, PIM3, PIMREG, PINK1, PITPNM2, PKP4, PLAAT3, PLCG2, PLCH2, PLEC, PLEKHF1, PLEKHG2, PLIN2, PLOD1, PLP2, PMAIP1, PMEPA1, PNISR, PNMA1, POC1A, POGLUT3, POLA2, POLR1D, POMT1, POP5, PPA2, PPARG, PPCDC, PPFIA1, PPP1R14B, PPP1R16B, PPP2R2B, PPP2R5C, PPP3CC, PPTC7, PRELID2, PRKAB1, PRKD2, PRXL2C, PSMB9, PSME4, PSPH, PSTPIP1, PTGDR, PTPRK, PTPRN2, PUM1, PXDC1, PYCARD, PYHIN1, QTGAL, R3HDM4, RAB11FIP2, RAB3GAP1, RAB9A, RAD54L, RALA, RAMP1, RANBP9, RAPGEF2, RARA, RASGRF2, RBL2, RBM3, RCBTB2, RCCD1, RDH10, RDH13, RDM1, RECQL4, REG4, RELA, REXO5, RFLNB, RFX2, RFX3, RGCC, RGL4, RHBDD2, RHOBTB2, RIPOR2, RIT1, RNF10, RNF157, RNF167, RNF216, RNMT, ROBO3, RPGR, RPL18, RPL21, RPL39L, RPL7, RPS15A, RPS24, RPS27A, RPS3A, RPS5, RPS6KA1, RRAD, RRAGC, RRM2, RSPH3, RUNX3, S1PR5, SACK1G, SAMHD1, SAPCD2, SAT1, SCMH1, SEL1L3, SELENOM, SEPTIN1, SEPTIN11, SEPTIN7, SEPTIN8, SERAC1, SERINC1, SERPINE1, SERTAD1, SETD2, SETD7, SFXN3, SH2D3C, SH3BP2, SHF, SHMT1, SIK3, SIPA1, SIT1, SKI, SKIL, SLA2, SLAMF6, SLC25A11, SLC25A4, SLC25A45, SLC26A11, SLC26A6, SLC27A3, SLC29A1, SLC35F2, SLC37A3, SLC37A4, SLC38A1, SLC38A10, SLC38A12, SLC39A11, SLC43A1, SLC4A4, SLC5A3, SLC67A1, SLC6A6, SLC9A8, SLF1, SLFN11, SLFN12L, SMAD3, SMARCD1, SMC4, SMOX, SMTN, SMUG1, SNCA, SNX18, SNX20, SNX29, SNX9, SORBS3, SP140, SPAG5, SPATS2, SPATS2L, SPIDR, SPNS3, SPSB1, SPSB2, SQSTM1, SRGN, SSH2, ST3GAL5, ST6GALNAC4, STAM, STAT3, STOM, STX1A, STX2, STYK1, SUN1, SURF2, SV2A, SVIL, SYAP1, SYF2, SYNE1, SYNJ2, SYNRG, TAGLN2, TAP2, TBC1D10C, TBC1D5, TBL1X, TCIRG1, TESC, TET3, TGIF1, TIAM2, TIMELESS, TIPE2, TLCD5, TLE3, TM7SF2, TMBIM1, TMC6, TMC8, TMEM121, TMEM154, TMEM229B, TMEM243, TMEM43, TMEM98, TNF, TNFAIP3, TNFRSF18, TNFSF11, TOGARAM2, TONSL, TPCN1, TPPP, TPST2, TRAF1, TRAM2, TRAT1, TRIB1, TRIT1, TRPM2, TSC22D1, TSC22D3, TSEN15, TSEN54, TSPAN2, TTC16, TTC39C, TTLL1, TUBA1A, TUBA4A, TUBB2A, TXNL4B, TXNRD1, UBA7, UBE2J2, UBE2O, UBE2Z, UNC93B1, UQCC2, USP12, USP28, USP53, UTRN, VAMP1, VASP, VEZF1, VIM, VOPP1, WAC, WAS, WDR19, WDR33, WDR48, WHAMM, WHRN, WIPI1, WIPI2, XBP1, YARS1, YPEL1, YPEL5, ZBP1, ZBTB43, ZC3H12D, ZEB1, ZFAND5, ZHX3, ZNF101, ZNF107, ZNF487, ZNF506, ZNF512, ZNF581, ZNF620, ZNF672, ZNF749, ZNF768, ZNF831, ZSCAN25, ZWINT
Column: Table_6.xlsx-CD8_41BB_basal_DEG_SeniorvsAdul-GeneID
Caption: FDR<0.05 and a |log2FC|>1 (31 for CD4+ and 12 for CD8+ CAR-T cells) ( **Table S6**)  List of differentially expressed genes in RNA-seq analysis  Click here for additional data file

Genes (1025): AAK1, AAR2, AARS2, ABCC1, ABCD1, ABHD11, ABI3, ABLIM1, ABR, ABTB3, ACAD9, ACO2, ACOT13, ACSL6, ACSS1, ACSS2, ACYP2, ADA, ADA2, ADAMTS7, ADCY1, ADGRE5, ADGRG5, ADM, ADO, AFTPH, AGAP2, AGAP3, AGFG1, AGO2, AGPAT1, AGPAT4, AGTRAP, AHNAK, AHR, AK2, AKT1, ALG2, ALG8, ANKRD11, ANKRD12, ANKRD28, ANKRD35, ANKRD39, ANKRD42, ANXA1, ANXA6, AP1B1, APBB1, APEH, APOL1, APOM, APOO, APPL2, ARAP2, ARHGAP25, ARHGAP31, ARHGEF7, ARHGEF9, ARID4A, ARL2BP, ARL8B, ARMH1, ARRB1, ARRDC2, ARSA, ARSK, ASAP1, ASF1B, ATAD2, ATG14, ATP1B1, ATP23, ATP2A3, ATP2B1, ATP6V0E2, ATP6V1B2, ATPSCKMT, ATXN1, ATXN3, AURKAIP1, AUTS2, AVL9, AZIN2, B3GNT9, B4GALNT1, B9D2, BABAM2, BACH2, BATF3, BAX, BBC3, BCAT2, BCL2L11, BCL6, BCOR, BDP1, BICDL1, BIN2, BIRC2, BLM, BMERB1, BMF, BPTF, BRCA1, BRD1, BRI3, BRI3BP, BST2, BTG1, C12orf57, C1GALT1C1, C1R, C1RL, C2orf76, C8orf88, C9orf40, CA5B, CABLES2, CACNA1A, CACUL1, CALR, CAMK4, CARD11, CARHSP1, CARMIL3, CARS1, CASP1, CASP8, CAST, CASTOR2, CAV1, CAVIN3, CBLB, CCDC28A, CCDC34, CCDC74A, CCDC85B, CCDC86, CCDC92, CCL1, CCL18, CCL3, CCND3, CCNE1, CCNG2, CCSER2, CCT7, CD109, CD200R1, CD244, CD27, CD33, CD40, CD40LG, CD44, CD59, CD74, CDC14A, CDC45, CDC6, CDCA3, CDK2AP2, CEND1, CENPM, CENPX, CEP350, CEP72, CEP95, CFAP119, CFLAR, CGAS, CHAC2, CHAF1A, CHAF1B, CHCHD10, CHD2, CHEK2, CHIC2, CHID1, CHMP4B, CHST12, CHST7, CIAO2A, CIITA, CIRSR, CISD1, CISD3, CLDND1, CLEC2B, CLK1, CLK4, CLPTM1L, CLSTN3, CLU, CMC1, CMSS1, CNIH2, CNN2, CNP, COA4, COA5, COG3, COMT, COPS6, CORO1A, COTL1, COX5A, CPM, CPPED1, CRAT, CRCP, CREBBP, CREBRF, CRELD2, CRIP2, CROT, CRY1, CSF1, CSK, CSPP1, CSRNP1, CSTF2T, CTNNA1, CTSK, CUL4A, CXXC5, CYB561D2, CYB5R5, CYP20A1, CYTH1, CZIB, DAAM1, DALRD3, DAPP1, DBNL, DCAF6, DCAF8, DCPS, DCTPP1, DCXR, DDI2, DDX39B, DDX6, DENND4A, DENND4C, DESI1, DGKH, DHRS3, DHRS4, DHRS4L2, DHX58, DIP2B, DIS3, DIXDC1, DLG3, DMC1, DMXL1, DNMT1, DOCK2, DPH5, DPP3, DPP8, DR1, DTYMK, DUSP10, DUSP14, DUSP3, DUSP7, DUT, DYNC1LI2, DYNC2I1, DYRK1B, EAF2, EAPP, EBF4, EEF2KMT, EEIG1, EEIG2, EFHC1, EGR2, ELF1, ELF2, ELOVL6, ELP3, ELP4, EMC9, EMILIN2, ENG, EP300, EPC1, EPC2, ERCC1, ERCC6, ERGIC1, ESYT2, ETS2, ETV7, EXOSC3, EZR, FAF1, FAH, FAHD2B, FAM107B, FAM111B, FAM117A, FAM131A, FAM229A, FAM76B, FANCL, FAR2, FARS2, FARSA, FBXO22, FBXO31, FBXO34, FBXO44, FBXO6, FBXW7, FDXR, FGR, FIBP, FKBP11, FLCN, FLVCR2, FNBP1, FNIP1, FOCAD, FOXP1, FTCDNL1, FTL, FUT7, FXN, G6PD, GABARAPL1, GADD45B, GADD45G, GALK1, GAMT, GATAD2B, GBP2, GCA, GCAT, GFI1, GGCT, GINS2, GINS4, GJB2, GJB6, GLA, GLCCI1, GLDC, GLS, GLUD1, GMDS, GMIP, GMPPA, GMPPB, GNG2, GNGT2, GOLGB1, GPAA1, GPATCH2, GPATCH8, GPCPD1, GPR137B, GPX4, GRK5, GRK6, GSDMD, GSE1, GSPT1, GSTM4, GTF2I, H2AC6, H2BC4, HAUS5, HAX1, HBA1, HBA2, HBB, HBP1, HBS1L, HCLS1, HDAC5, HEMK1, HGSNAT, HIKESHI, HIVEP2, HIVEP3, HLX, HMBS, HMCES, HOPX, HOXB6, HOXB7, HOXC4, HPDL, HPF1, HSCB, HSD17B4, HSPA1A, HSPA1B, HSPA8, IBA57, ID3, IDS, IER5L, IFFO2, IFI27, IFI27L2, IFI35, IFNAR1, IFNGR2, IFT20, IFT57, IGFBP3, IGFLR1, IKZF2, IL13, IL22, IL3, IL32, IL3RA, IL4, IMMP2L, IMPA2, INF2, INPP4A, INSL3, INTS6L, IRAG2, IRF2BP2, IRF4, ISCA1, ISL2, ISOC2, ITGAE, ITGB2, ITGB7, ITPRIPL1, ITPRIPL2, JOSD1, JPT1, KAT6A, KBTBD2, KCNN1, KCTD21, KDELR2, KDM3A, KDM5A, KDM5B, KDM6B, KHDC1, KIAA0232, KIAA0753, KIAA1671, KIF9, KIRREL2, KLF10, KLF13, KLF7, KLHDC7B, KLHL18, KLHL2, KLHL23, KLHL24, KLHL6, KMT2C, KMT2E, KPNA1, KSR1, LACTB, LACTB2, LAIR2, LAT, LAYN, LDLRAD4, LIF, LIPC, LIPE, LMBR1L, LMNA, LOXL1, LPCAT4, LRR1, LRRC20, LRRC37B, LRRC45, LRRFIP1, LRRFIP2, LSG1, LSM2, LTA, LTB, LY6E, LYST, LZTFL1, LZTS3, MACO1, MACROH2A2, MAD2L2, MAN2B2, MANEAL, MANF, MAP1LC3B, MAP2K6, MAP4K4, MAPKAPK3, MAPRE2, MARF1, MATCAP1, MCAT, MCM10, MCM2, MCM3, MCM4, MCM5, MCUB, MEAF6, MED13L, MED25, MEX3C, MGAT4A, MIB2, MIIP, MINDY2, MLEC, MOK, MORC2, MOV10, MPP7, MPZL3, MRPL12, MRPL17, MRPL28, MRPL57, MRPS16, MSL3, MSRB2, MT1E, MT1F, MT1G, MT1H, MTHFD1, MTMR3, MTSS1, MTURN, MXD4, MYADM, MYB, MYL11, MYO1C, MYO1D, MYO6, MZB1, N4BP1, N4BP2, N4BP2L1, N4BP3, NABP2, NAGA, NAPRT, NAT1, NAXE, NCAM1, NCAPD3, NCBP3, NDUFAF2, NDUFAF3, NDUFS7, NDUFV2, NEK1, NEO1, NEU1, NFAT5, NFE2L2, NIBAN1, NINJ1, NINJ2, NIPBL, NKAPD1, NLRP2, NMRAL1, NMUR1, NOD2, NPRL2, NQO1, NR3C1, NR4A3, NT5C3B, NUDT1, NUDT16, NUP210, OAS1, OAS3, ODAPH, OFD1, OGA, OGG1, OLFM1, ORAI2, OSBPL11, OSBPL8, OSM, OSTF1, P2RX5, P2RY10, P4HB, PA2G4, PAFAH1B3, PALLD, PANX1, PARD6A, PARP10, PBDC1, PBK, PBXIP1, PCBD1, PCBP4, PCED1B, PCF11, PCMTD2, PDCD4, PDE4D, PDGFRB, PDIA4, PDIA6, PDLIM1, PDLIM2, PDZD11, PELO, PEX39, PFKFB3, PGM2L1, PHGDH, PI16, PIGBOS1, PIK3C3, PIK3IP1, PIK3R5, PIM1, PIM3, PIMREG, PIN4, PINK1, PITPNC1, PLAAT3, PLBD2, PLCG2, PLEC, PLEKHA1, PLIN2, PLOD1, PLXNA1, PMAIP1, PMEPA1, PMS1, PMVK, PNISR, PNMA1, PNRC1, POC1A, POLA2, POLR3K, POMT1, POP5, PPA2, PPARD, PPARG, PPIB, PPP1CA, PPP1R15A, PPP1R9B, PPP2R2B, PPP2R5C, PPTC7, PRDM2, PRDX5, PREB, PRIM2, PRKAB1, PRPF39, PRR7, PRUNE1, PRXL2C, PSEN1, PSMB8, PSMB9, PSMC5, PSPH, PTGDR2, PTMS, PTPN18, PTPRN2, PUM1, PVR, PYCARD, PYCR2, PYHIN1, QTGAL, QTMAN, R3HCC1L, RAB11FIP5, RAB2A, RAB38, RAB3GAP1, RAB8A, RAB9A, RABL6, RAD51C, RAD54L, RALA, RALGPS1, RANBP9, RAPGEF2, RARA, RASGRF2, RBM15, RBPJ, RCAN3, RCCD1, RDX, RECQL4, REL, REST, REX1BD, RFC4, RFLNB, RFX1, RFX2, RFX3, RGCC, RGS2, RGS9, RHBDD2, RHOBTB2, RIN3, RIPOR2, RLF, RNF10, RNF115, RNF145, RNF157, RNF167, RNF168, RNF213, RORA, RPGR, RPL21, RPL34, RPL39L, RPL7, RPP25, RPS15A, RPS24, RPS27A, RPS3A, RPS6KA1, RPS6KA3, RRAD, RRAGC, RRM2, RSF1, RSPH3, RSRC2, RUNX3, SACK1G, SAFB2, SAMD8, SAPCD2, SAV1, SCAF8, SCMH1, SCML1, SDF2L1, SEC11C, SEC13, SEC61A2, SEL1L3, SELENOM, SEPTIN1, SEPTIN11, SEPTIN7, SEPTIN8, SERAC1, SERPINE1, SERPINE2, SERTAD1, SETD2, SETD7, SF3B3, SFT2D1, SGCB, SGK1, SH2D3C, SH3BGRL3, SH3BP1, SH3BP2, SHF, SHISA5, SHKBP1, SHMT1, SIAH2, SIGMAR1, SIK3, SIPA1, SIT1, SIX1, SKAP2, SKIL, SLA2, SLC17A5, SLC25A10, SLC25A11, SLC25A4, SLC26A6, SLC27A3, SLC29A1, SLC30A1, SLC35D1, SLC35E3, SLC35F3, SLC37A3, SLC38A1, SLC38A10, SLC38A12, SLC39A11, SLC43A1, SLC48A1, SLC5A3, SLC6A6, SLC7A6, SLC9A9, SLFN11, SMAD3, SMAD7, SMCO4, SMIM24, SNAI3, SND1, SNF8, SNX18, SNX20, SNX24, SNX29, SNX9, SOCS3, SORBS3, SOS2, SOX4, SP140, SPAG5, SPATS2, SPATS2L, SPECC1, SPEF2, SPEN, SPIDR, SPINT2, SPNS3, SPP1, SPRY1, SPRYD7, SPSB1, SQSTM1, SREK1, SRSF11, SSB, SSH2, SSR1, ST6GALNAC4, STAM, STAU1, STIM2, STING1, STOM, STX1A, STYK1, SUCLG2, SUN1, SURF2, SVIL, SYF2, SYNE2, TAGLN2, TATDN3, TBC1D10C, TBC1D19, TBC1D5, TBL1X, TCAF2, TCEAL3, TCEAL9, TCIRG1, TCTN3, TDRD9, TESC, TET3, TGIF1, THBS4, TIAM2, TIMELESS, TIMM17B, TIPE2, TLCD5, TLE3, TLE4, TLK1, TM7SF2, TMC6, TMC8, TMEM154, TMEM179B, TMEM201, TMEM204, TMEM229B, TMEM243, TMEM43, TMEM67, TMEM98, TNF, TNFAIP3, TNFRSF18, TNFRSF8, TNFSF4, TNRC6B, TNRC6C, TOB2, TOGARAM2, TPM4, TPPP, TPRG1L, TPST2, TRA2A, TRAF1, TRAM2, TRIB1, TRIP6, TRMT112, TRPM2, TRPV2, TSC22D1, TSC22D3, TSEN15, TSEN34, TSEN54, TSPAN18, TST, TTC16, TTC39C, TTI1, TTLL1, TTLL12, TTLL5, TTN, TUBA1A, TUBA1B, TUBA4A, TUBB, TUBG1, UBALD2, UBE2E1, UBE3A, UBN2, UBR4, UCK2, UHMK1, UHRF1, UNC93B1, UPP1, UQCC2, USP12, USP34, VAMP1, VAMP7, VAPA, VAT1, VEZF1, VIM, VOPP1, VSIG10, WAC, WAS, WASHC2C, WDFY1, WDR19, WDR48, WHAMM, WHR1, WHRN, WIPF2, WIPI1, WIPI2, XBP1, XPNPEP3, YAF2, YARS1, YPEL2, YPEL5, YY1, ZBP1, ZBTB21, ZBTB43, ZC3H12D, ZCRB1, ZDHHC12, ZDHHC14, ZEB1, ZFAND5, ZFHX3, ZFP36L1, ZFP36L2, ZFR, ZKSCAN1, ZNF101, ZNF266, ZNF331, ZNF581, ZNF620, ZNF749, ZNF778, ZNRF1, ZSCAN25, ZWINT
Column: Table_6.xlsx-CD8_41BB_basal_DEG_AMLvsAdult_S-GeneID
Caption: FDR<0.05 and a |log2FC|>1 (31 for CD4+ and 12 for CD8+ CAR-T cells) ( **Table S6**)  List of differentially expressed genes in RNA-seq analysis  Click here for additional data file

Genes (12): CA2, EMP1, FEZ1, IVNS1ABP, LMNA, NQO1, PHLDA2, PLEC, SLC26A11, ST3GAL5, TNFSF11, ZNF506
Column: Table_6.xlsx-CD8_41BB_basal_DEG_AMLvsSenior-GeneID
Caption: FDR<0.05 and a |log2FC|>1 (31 for CD4+ and 12 for CD8+ CAR-T cells) ( **Table S6**)  List of differentially expressed genes in RNA-seq analysis  Click here for additional data file

Genes (11): CCR7, CD4, CD69, CD8A, CXCR3, EGFR, HAVCR2, ICOS, LAG3, TIGIT, TNFRSF9
Column: Table_1.xlsx-Sheet1-Unnamed_1
Caption: of the production, respectively. All antibodies were purchased from Biolegend unless otherwise stated ( **Table S1**)  List of the antibodies used in this study  Click here for additional data file

Paper: PMC10546312 (part 2 of 2)
